Paper: PMC10165193
Source: Rummagene, which extracts columns of genes from supplementary tables. Genes are given as human symbols even where the study used another organism, and not in the table's order.

Column: mmc2.xlsx-Table_S1_TCMID-Unnamed_1
Genes (81): ABCB1 ABCG2 ACHE AKR1B1 AKR1B10 ALOX15 ALOX5 AMY1A APEX1 AR BACE1 BCHE CDK6 CSNK2A1 CXCL8 CYP19A1 CYP1A1 CYP1A2 CYP1B1 CYP2C19 CYP2C9 CYP2D6 CYP3A4 DAPK1 DRD1 EBP EGFR EHMT2 ESR1 ESR2 FABP2 FABP3 FABP4 FABP5 FLT3 GBA1 GPBAR1 GSK3B HIF1A HSD11B1 HSD11B2 HSD17B1 HSD17B2 IDH1 INSR KDM4E MAPK1 MAPT NFKB1 NR1H4 NR3C1 NR3C2 PARP1 PDE5A PGR PIM1 PLG PPARA PPARD PPARG PTGES PTGS2 PTPN1 PTPN6 PTPRF RORC SHBG SLC22A1 SLCO1B1 SLCO1B3 SLCO2B1 SYK THRB TLR2 TNKS TNKS2 TOP2A TRPV1 TTR UGT1A1 XDH

Column: mmc2.xlsx-Table_S6_DisGeNet-Unnamed_2
Genes (1091): ABCB6 ABCC4 ABCC9 ABI3BP ACACA ACE ACKR3 ACP1 ACTA2 ACTB ACTN1 ACTN4 ACVR1B ACVR2B ADA ADAM17 ADAR ADIPOQ ADM ADRA1A ADRA2B AFAP1 AGBL4 AGFG2 AGR2 AGRP AGT AGTR1 AGTR2 AHR AHRR AHSA1 AHSG AIF1 AIMP2 AKAP13 AKR1B1 AKR1C1 AKR1C2 AKR1C3 AKT1 ALB ALOX15 ALPI ALPP AMH AMHR2 ANG ANGPT1 ANGPT2 ANK1 ANKH ANKRD1 ANO4 ANTXR2 ANXA1 ANXA2 APEX1 APOA2 APOE AQP1 AQP2 AQP5 AQP9 AR AREG ARG1 ARHGAP28 ARID1A ARID3B ARNT ARSD ARTN ARX ASTN2 ATAD3A ATG3 ATM AXIN1 AXL B2M BAG6 BAX BCAR1 BCAR3 BCL10 BCL2 BCL2L1 BCL2L11 BCL6 BDNF BECN1 BEND5 BIRC2 BIRC3 BIRC5 BMP4 BMP7 BMPR1B BMS1 BNC2 BRAF BRCA1 BRCA2 BRD2 BRD8 BRS3 BSG BTG1 BTK C1R C2 C3 C5 C9 CA2 CAB39L CACNA1A CACYBP CADM1 CADM2 CALCA CALD1 CALHM3 CAPN14 CAPN7 CARD11 CARM1 CASP3 CASR CAT CCDC170 CCDC22 CCDC80 CCL1 CCL11 CCL14 CCL16 CCL17 CCL19 CCL2 CCL21 CCL22 CCL25 CCL5 CCN1 CCN2 CCNB1 CCND1 CCNE1 CCNE2 CCR1 CCR2 CCR5 CCR7 CCR8 CCR9 CD14 CD163 CD19 CD200 CD200R1 CD226 CD274 CD36 CD40LG CD44 CD47 CD48 CD55 CD68 CD74 CD79A CD82 CD86 CDC42 CDC6 CDC73 CDH1 CDH15 CDH3 CDK1 CDK4 CDK6 CDKN1A CDKN1B CDKN2A CDKN3 CDX1 CEBPA CETP CFD CFI CFL1 CFTR CHD5 CHRM3 CHST3 CHUK CIB1 CKS1B CLCN3 CLDN1 CLDN11 CLDN3 CLDN4 CLDN5 CLDN7 CLOCK CNIH3 CNR1 COL12A1 COL18A1 COL1A1 COMT COPS2 CPB2 CPM CRABP2 CREB1 CREB3L1 CRH CRHR1 CRHR2 CRIPTO CRISPLD2 CRK CRMP1 CRP CSE1L CSF1 CSF1R CSF2 CSF3 CSK CTCF CTH CTHRC1 CTLA4 CTNNB1 CX3CL1 CX3CR1 CXCL1 CXCL10 CXCL12 CXCL13 CXCL14 CXCL16 CXCL5 CXCL8 CXCL9 CXCR1 CXCR2 CXCR3 CXCR4 CXCR6 CYB5A CYP11A1 CYP17A1 CYP19A1 CYP1A1 CYP1A2 CYP1B1 CYP21A2 CYP26A1 CYP2B6 CYP2C19 CYP2R1 CYP3A4 CYP4F3 DAPK1 DAPK2 DCLRE1C DCN DCSTAMP DCTN4 DCTN6 DDX5 DECR1 DEFB4A DEFB4B DENR DEPP1 DHRS11 DICER1 DIO2 DKK1 DLL4 DLX3 DLX5 DNM1L DNMT1 DNMT3A DNMT3B DNMT3L DOCK11 DOK1 DPP4 DPP6 DPYSL2 DRD2 DUSP1 DUSP2 DUSP6 EBAG9 EDN1 EDNRA EGF EGFR EGR1 EIF1 EIF3E EIF4EBP1 ELAVL1 ELAVL2 EMX2 ENO1 ENPP1 ENPP3 ENTPD1 EPCAM EPHA3 EPHB2 EPHB4 EPO EPOR ERBB2 ERCC1 ERCC2 ERCC6 ERRFI1 ERVW-1 ESR1 ESR2 ESRRB ETS1 EXTL3 EZH2 EZR F2 F2R F2RL1 F3 FAM180A FANCD2 FAS FASLG FBLN1 FBN1 FCGR3A FCGR3B FCRL3 FEN1 FGA FGD6 FGF1 FGF2 FGF9 FGFR2 FJX1 FKBP4 FKBP5 FLT1 FMO2 FN1 FOS FOXA2 FOXD3 FOXM1 FOXO1 FOXO3 FOXP1 FOXP2 FOXP3 FPR1 FPR2 FSCN1 FSHB FSHR FST FZD7 GABPA GALNT3 GALNT6 GALT GATA2 GATA3 GATA6 GATM GBA1 GC GDF3 GDNF GFM1 GH1 GHRH GHRHR GJA1 GJB2 GLI1 GLI3 GNRH1 GNRHR GORASP1 GPBAR1 GPER1 GPNMB GPR42 GPX3 GPX4 GRAP2 GRB2 GREB1 GREM1 GRIN2D GSK3B GSTK1 GSTM1 GSTM2 GSTP1 GSTT1 GTF2H1 H2AX H3-4 H4C1 H4C11 H4C12 H4C13 H4C14 H4C15 H4C2 H4C3 H4C4 H4C5 H4C6 H4C8 H4C9 HAND2 HAS1 HBEGF HCK HDAC1 HDAC2 HDAC3 HDAC9 HERC5 HES5 HEY1 HGF HIF1A HK1 HLA-B HLA-C HLA-DPB1 HLA-DQB1 HLA-DRB1 HLA-G HMGA1 HMGA2 HMGB1 HNF1B HNF4A HOXA10 HOXA11 HOXA13 HOXB4 HP HPGD HPGDS HPRT1 HPSE HS3ST3B1 HSD11B2 HSD17B1 HSD17B13 HSD17B2 HSD17B3 HSD17B7 HSD3B1 HSD3B2 HSH2D HSPA14 HSPA4 HSPD1 HTRA1 HYAL2 IAPP ICAM1 ID2 IDO1 IER3 IFI27 IFIT1 IFNA1 IFNA13 IFNG IFNGR1 IGF1 IGF1R IGFBP1 IGFBP3 IGFBP6 IGFBP7 IGSF8 IHH IL10 IL11 IL12B IL12RB1 IL13 IL15 IL16 IL17A IL17D IL18 IL18R1 IL1A IL1B IL1R1 IL1R2 IL1RAP IL1RN IL2 IL21 IL22 IL23A IL27 IL2RA IL2RB IL32 IL33 IL34 IL37 IL4 IL6 IL7 IL7R IL9 ILK IMPA2 INHA INHBA INSR INTU IPO13 IRS2 ISG20 ITGA2 ITGA5 ITGAM ITGAV ITGB1 ITGB3 ITGB3BP ITGB8 JAK1 JUN KCNQ1 KCNQ2 KDR KHDRBS1 KIF20A KIFAP3 KIR2DL1 KIR2DL3 KIR2DL4 KIR2DS1 KIR2DS5 KIR3DL1 KIR3DL2 KISS1 KISS1R KITLG KLF10 KLF11 KLF13 KLF9 KLRC1 KLRC4-KLRK1 KLRK1 KNG1 KRAS KRT20 L1CAM LAMB1 LAMC2 LAMC3 LBR LEFTY2 LEP LEPR LGALS1 LGALS3 LGALS4 LGALS9 LGR5 LHB LHCGR LIF LILRB1 LILRB2 LIMK1 LINC02210-CRHR1 LIPC LIPE LIPG LMLN LMNB1 LMOD1 LOX LOXL1 LOXL4 LPA LPAR2 LPAR3 LRRK2 LTA LTB4R LTB4R2 LTF LYN MAGT1 MAK16 MANEA MAOA MAOB MAP1LC3B MAP2 MAP2K1 MAP2K7 MAP3K4 MAPK1 MAPK14 MAPK3 MAPK8 MAS1 MAT2A MBL2 MDK MDM2 MECP2 MED1 MED14 MED16 MED17 MED4 MEGF8 MEIS1 MET MIA MIF MLH1 MME MMP1 MMP12 MMP13 MMP14 MMP2 MMP24 MMP3 MMP7 MMP9 MNAT1 MPO MRC1 MS4A1 MSH2 MSH6 MSI1 MSMB MST1 MST1R MSTN MT-CO2 MTA1 MTA2 MTOR MUC1 MUC16 MUC17 MUC2 MUC4 MYB MYC MYDGF MYL9 MYLIP NAA16 NAALADL2 NANOG NAT2 NCAM1 NCOA1 NCOA6 NCOR1 NCR3 NDNF NDRG1 NECTIN1 NECTIN3 NECTIN4 NEDD4L NEFM NFE2L2 NFKB1 NFKBIA NGF NGFR NHS NINJ1 NLRC5 NME1 NOD1 NOS1 NOS2 NOS3 NOTCH1 NOTCH4 NPTX2 NR0B2 NR1D2 NR1I2 NR2C1 NR2C2 NR2F2 NR2F6 NR3C1 NR3C2 NR4A1 NR5A1 NR5A2 NRAS NRN1 NRP1 NT5E NTF3 NTF4 NTRK2 NTRK3 NUDT6 NUP210 NUP62 OGG1 OLFM4 OPRM1 OR9Q1 OSR2 OXTR P2RX3 P2RX5 P2RY6 PAEP PAK1 PAK4 PAPPA PARP1 PAX2 PAX8 PCNA PDCD1 PDCD4 PDCD6 PDE1C PDGFA PDGFRA PDGFRB PDIA3 PDIK1L PDLIM5 PEA15 PF4 PF4V1 PGF PGR PHB1 PHB2 PIK3CA PIK3CB PIK3CD PIK3CG PLA2G2A PLAU PLCB1 PLCB4 PLG PLK1 PLXNC1 PLXND1 PNN PNO1 POLD1 POLDIP2 POLE PON1 POSTN POU5F1 POU5F1B PPARA PPARG PPARGC1A PPIG PPP1R2C PPP2R1A PPP5C PPT1 PRELP PRKCA PRKCB PRL PRLR PROK1 PROM1 PRRT2 PSEN1 PSMD10 PSMD2 PSMD9 PTBP1 PTEN PTGER2 PTGER4 PTGES PTGFR PTGS2 PTN PTPN22 PTPRC PTPRD PVR QRSL1 RAF1 RARB RARRES1 RARRES2 RASA1 RASGRP1 RASL11A RASSF2 RB1 RBFOX1 RBM45 RBMS3 RBP1 RBPJ RELA REM1 REN RETN RFLNA RGPD2 RGS4 RGS6 RHOC RHOF RHOG RMDN1 RMDN2 RMDN3 RNASE3 RNF19A RNF34 ROBO4 ROCK1 RORB ROS1 RUNX1 RUNX3 RXFP1 RXRA S100A1 S100A4 S100A6 S100B S1PR1 S1PR2 SAG SALL4 SARDH SCGB3A1 SCN11A SDC1 SDC4 SELE SELENOP SELL SEMA3C SEMA3E SEMA6A SERPINA1 SERPINB2 SERPINE1 SERPINF1 SERPING1 SERPINH1 SFRP1 SFRP2 SFXN1 SGPP2 SH2D1A SH3BP4 SHC1 SIRPA SIRT1 SKAP1 SKP2 SLC16A6 SLC1A1 SLC20A1 SLC22A23 SLC2A1 SLC2A3 SLC2A4 SLC33A1 SLC38A1 SLC40A1 SLC52A1 SLC6A4 SLC7A8 SLCO6A1 SLIT2 SLIT3 SLPI SMAD2 SMAD3 SMAD4 SMARCA1 SMARCC1 SMOC2 SMPDL3A SNAI1 SNAI2 SNCG SOD1 SOD2 SOX15 SOX2 SOX9 SPARCL1 SPHKAP SPP1 SQSTM1 SRA1 SRC SRD5A1 SRD5A2 SRL SRR SRRM2 SRY SST SSTR1 SSTR4 ST6GALNAC1 STAR STAT3 STAT4 STAT6 STC1 STC2 STIP1 STMN1 STN1 STS STX5 SUCLG2 SULF2 SULT1A1 SULT1E1 SULT2A1 SYBU SYNE1 SYNJ2 SYP SYT1 TAC1 TACR1 TACSTD2 TAGLN TBPL2 TBX21 TCF21 TCF3 TECR TEK TERF1 TERT TET1 TET3 TFDP1 TFF3 TGFB1 TGFB1I1 TGFB2 TGFB3 TGFBI TGFBR1 THBS1 THOC6 THRA THY1 TICAM2 TIMP1 TIMP2 TIMP3 TIMP4 TLR2 TLR3 TLR4 TMED7 TMED7-TICAM2 TMOD3 TMPRSS13 TMT1A TNC TNF TNFRSF11B TNFRSF1A TNFRSF1B TNFRSF21 TNFRSF6B TNFSF10 TNFSF13B TNS1 TOB1 TP53 TPM3 TPT1 TREM2 TRERF1 TRH TRO TRPC6 TRPV1 TSHZ1 TSLP TSPO TTC39B TWIST1 TXN TXNIP TYK2 TYROBP UCHL1 UCN UCN2 UCN3 UGT1A1 UGT2B28 ULBP2 ULBP3 USF2 USP10 USP17L2 UST UTF1 UTRN UTS2 VAV1 VCAM1 VCAN VDR VEGFA VEGFC VEZT VIM VIP VPS11 VPS53 VTA1 VTN VWF WNK1 WNT3A WNT4 WNT7A WT1 XBP1 XRCC1 XRCC3 XRCC4 YAP1 YBX1 YWHAZ ZEB1 ZFP36 ZFP42 ZHX2 ZNF217 ZNF366 ZNRD2 ZP3
